Source: Rummagene, which extracts columns of genes from supplementary tables. Genes are given as human symbols even where the study used another organism, and not in the table's order.

Genes (164): KLHL1, TADA2A, NAB2, SULT2B1, CIC, CCNP, EEF1A2, SACK1D, JPH3, DCTN5, ZNF324, ZNF569, KLHL22, DNMT3B, SNAP29, ACOT9, RALGAPA1, MAPK1, ADAM21, FLYWCH1, CAMKK2, AP3B2, MYCBP2, CNTNAP1, ACSL4, MAP3K9, ZNF839, FZR1, SACK1G, KATNB1, ZNF574, INTS6, ZNF28, CHIC1, GSS, TMPRSS6, SLC38A1, NTHL1, PDPK1, GATC, EIF2S3, PDZD4, POLR2A, ARL2BP, HEXIM2, SLC12A5, DOC2A, LRRC36, VAMP2, MAP2K1, MYO5A, FOSB, ARSL, CFAP119, MNT, NIPA2, PPM1E, PYGB, KDM5D, CCDC177, ANKRD29, RASD2, NRSN2, KCNJ12, PHLDB3, RPRML, ZNF689, MAPK8IP2, MGRN1, ZNF585A, NACC1, ICAM5, SLC32A1, PITPNM3, NLGN2, ZSCAN18, ATF7IP2, ATP9A, STMN3, MFSD11, ARK2N, TIAM1, RAB12, CHP1, SLC35E4, GGA3, FBXO34, MADCAM1, RTN4R, NUDT15, COL6A1, PI4KA, BAIAP3, PDXP, ZNF582, HES7, OR2C1, MATK, CA10, ZNF45, MAFG, CDS2, TFF3, GLTPD2, UNC13C, PALM3, ZNF529, GABRG3, RFPL2, WDR4, SYN3, BCL2L10, STAC2, BCAS3, POLR3F, STK26, SPTBN4, L1CAM, PCSK2, HSD11B1L, SAMD15, RDH11, RNMT, SLC39A6, UBE2Z, CBX4, PEG3, DTWD1, IKBKG, SORD, NRIP1, MMP15, UTP4, FITM2, USP11, TEKT5, CBX7, ZSWIM9, ZNF512B, ZNF570, USP51, ULK3, C20orf203, B3GALT5, SIM2, CDT1, PDE4C, MPPED1, NF1, C17orf107, SRSF6, LOC122526780, CHGB, UBL4A, PRPS2, PPP1R37, GALC, GCH1, SLC47A1, ZFP3, SLC39A9, EFNB2, NLGN4Y, MISP
Column: elife-70779-fig8-data2.xlsx-Raw_enrichment_results-Unnamed_1298
Caption: of the adjusted p-value of each term. See also Figure 8—source data 1 and **Figure 8—source data 2**  Enrichment results of the genes in the consensus module (colored ‘turquoise’)

Genes (165): FNDC3A, PKNOX1, NCAM2, SAMD10, TMEM191C, PRKACA, CHP2, FMNL1, PKD1, LANCL3, USB1, VAMP2, MFSD12, NKPD1, ATRX, PAFAH1B3, MYZAP, SYN1, FAM219B, SENP3, IER2, OPA3, ZNF223, AKAP10, RNF112, MLLT1, MPP1, PI4KA, APBA2, FBXL20, CRTC1, SPATA7, ZNF382, NIP7, HSD11B2, GLYR1, KREMEN2, KCNK15, SYNGR1, PHOSPHO1, ACTR5, UNC119, BRMS1L, RAP1GAP2, COX11, XRCC1, LTBP4, RALBP1, SHANK3, UNKL, RNF34, FOXRED2, CX3CL1, STMN3, HIPK4, WDHD1, OSBP2, CFAP20, TRAF3, POLR2A, AHSA1, DEDD2, DNAJC5, TOP1, CAMTA2, STS, MMP24OS, KLHDC4, SLC27A2, HOMER2, SCARF2, FBXL19, TEKT5, OBI1, SYN3, PAK3, CHGB, SLC8A3, MINK1, PPM1F, ZGLP1, ANKRD54, GNB5, SERPIND1, CABP1, RGS6, ADAM20, MGAT5B, ARPP19, GDE1, NUP88, NALF1, BFSP1, DUSP14, DNASE1L1, ARK2C, SPHK2, ZNF570, ACTN1, HS6ST2, KPNB1, RTF1, PLPPR3, LRRC37B, SLC37A1, SLC35F4, TRMT6, CDH22, PCNT, ZNF329, ZFR2, GLRA2, DUOX2, SLC24A3, NXPH4, PTGES3L, GRB2, METTL2A, TVP23A, PFAS, CFAP119, HCN2, LARGE1, ZFP64, AMIGO2, TMEM272, TTC39C, TK1, ZNF519, ZNF174, PLEKHD1, MED31, TRIB3, PLD3, TOX2, SULT4A1, NOTUM, MOCOS, DACH1, UBQLN2, ZNF749, ZG16B, IGSF5, L1CAM, G6PD, TRIM37, NANP, KDM5D, HUNK, NOS2, CBFA2T3, ZWILCH, HLCS, SSTR3, ZNF667, ZNF468, DBNDD1, EIF2S3, TUBGCP5, TLCD3B, TMEM143, TBC1D16, NECAB3, ZBTB45, ZNF875
Column: elife-70779-fig8-data2.xlsx-Raw_enrichment_results-Unnamed_1299
Caption: of the adjusted p-value of each term. See also Figure 8—source data 1 and **Figure 8—source data 2**  Enrichment results of the genes in the consensus module (colored ‘turquoise’)

Genes (165): TMEM121B, ZNF540, DCX, SSTR1, MGAT3, NSMCE3, TVP23A, ELK1, FBXL19, PGS1, BLOC1S3, INPP5J, ZNF512B, GALR2, SYTL5, PNPLA5, RIMS4, UQCC1, EIF3L, DYRK1A, NRSN2, GSK3A, ZNF521, PTPRT, POLR3F, CTU2, ZNF569, PGAP3, NLK, RAC3, YPEL2, ATCAY, LRRN4, TTC3, CLCN7, TMEM106C, ADGRL1, LIG4, SGSH, DOC2B, STX1B, CACNA1A, SPIN3, BTBD1, ZNF778, XK, BMP2, UNC119B, PPP1R16B, ST8SIA5, CCDC177, MAPK3, MZT1, PIP5K1C, ESCO1, GDI1, DUSP3, AMN, FDX2, CLCN4, VAPA, ZNF567, NDFIP2, CA11, TK1, RAB26, C17orf107, TTC8, ATP7B, P2RX5, CIAPIN1, SLC47A1, NXPH3, PCP4, GNAZ, RHOT1, SHF, WDR4, UBE2L3, FXR2, QPCTL, MYO5A, MCTS2, PSPN, MAP3K14, SULF2, ITPKA, HIPK4, AZU1, TMED6, PRKCB, ELFN2, TBC1D3L, ADAMTS5, FBXO34, TBKBP1, TOM1, KDM2B, MED6, GDAP1L1, URB1, MMP15, ALDOC, ZNF845, HOMER3, GALNT16, ZNF229, VN1R1, R3HDM2, RPP25, TRMT6, ARMH4, RANGRF, SIPA1L3, PRR19, ZNF597, FHOD3, C17orf100, PGK1, NRXN3, USP22, IKBKG, ZFP3, GABPB1, SENP3, CLEC16A, MAP1LC3A, KCTD17, IRGQ, BRCC3, SNAP29, MYZAP, ATP6AP1, GPC3, LARGE1, NAGPA, TCEA2, SPTBN4, CDADC1, ALDH1A2, ZNF544, RBBP7, ACR, CSNK2A2, ATP6V0D1, DOK5, THUMPD1, TLK2, SAMD10, U2AF1, NUMBL, ADAM21, DCAF4, CSNK2A1, PI4KA, PKMYT1, SYNGR4, POLRMT, FLYWCH1, LCTL, ZFP28, RPAIN, MAGEL2, NAA20, HLF
Column: elife-70779-fig8-data2.xlsx-Raw_enrichment_results-Unnamed_1300
Caption: of the adjusted p-value of each term. See also Figure 8—source data 1 and **Figure 8—source data 2**  Enrichment results of the genes in the consensus module (colored ‘turquoise’)

Genes (163): TMEM145, INHBC, FASN, EIF4ENIF1, IFNAR1, MED16, RIT2, AFG2B, RBM12, TANC2, ZNF570, RORA, DMWD, KPNA3, ASMT, ZNF416, HDX, KCTD1, RNF157, SPIN2B, TRIB3, EGLN2, RMI2, PGS1, NDN, BRCC3, ALDH1A2, RRP1B, BCR, MRPL10, TCEA2, AAGAB, NDEL1, ALG11, DMXL2, TIMP2, AKAP8, COL2A1, TMPRSS6, NMRK2, FXR2, RAB39B, FITM2, ARPP19, RMC1, ZSWIM4, TERF2, SPPL3, CAMKK1, PITPNM3, G6PD, P2RX6, KCNB1, SLITRK1, TMX4, CASKIN1, ZNF829, DPF1, REPS2, KCNN4, ZNF48, CACNG3, PSMD3, CLEC16A, HEMK2, CFAP61, SRSF6, MAPK8IP3, FAM222B, PDXP, PKNOX1, TMEM97, SLC26A11, SPOP, SLC35F4, RHOF, CDT1, SEC23A, CAMTA2, GOLGA8H, RASD2, HCCS, TM6SF1, SAMD10, SEL1L, MPP3, SCAMP5, PNPLA3, NAPG, KREMEN2, TRPC5, SLC39A9, ATP6AP2, SPTBN4, MMD, ALG1, CPNE7, RBM11, FGF22, POLR2C, SEC23B, OPRL1, MIEF1, GDI1, FOSB, BMP2, ZFYVE1, LTBP4, RHBDL3, SHBG, ASGR1, KIAA0753, TM9SF4, SLC25A23, AKAP10, REXO5, PDE4A, NDRG4, PEX26, PAFAH1B3, GPR179, STX1B, DACT1, ARMC6, CRHR1, GGT7, HPRT1, NOS2, IFT38, LBHD2, TTC9, ZNF470, CTCF, CFAP20, ZNF668, MED6, SACK1D, YWHAB, ZNF630, KLF5, FAM209B, DHX40, SNAP29, CLDN6, ERVK3-1, TSPAN7, SLC8A3, MATK, SRXN1, TDP1, YPEL1, LTK, GSS, FUT1, PRDM15, DYRK1A, SLC16A8, GRIN2D, LENG9, ZNF180, CTIF, RPH3AL, IRS2
Column: elife-70779-fig8-data2.xlsx-Raw_enrichment_results-Unnamed_1301
Caption: of the adjusted p-value of each term. See also Figure 8—source data 1 and **Figure 8—source data 2**  Enrichment results of the genes in the consensus module (colored ‘turquoise’)

Genes (168): SNN, LYSMD2, SLC30A4, TTC9, FOXRED2, EPOP, IKBKG, FLRT2, MMP24, EEF2, TRAPPC6B, CARMIL2, ZNF835, CRB3, MYH10, CANT1, RSPO4, CDH2, LIAT1, GSS, CACNA1I, TFF3, SIPA1L3, EIF5, OTUD7A, NRIP1, ABAT, DOK4, ATP6AP2, PALM3, SYT5, ZBTB7A, EIF3L, INHBE, ZFR2, PRDM15, KIF3B, PLEKHD1, PHF20, C17orf75, KCNJ4, LOC102724200, FLOT2, ARHGEF7, R3HDM4, SLITRK5, LOC122526780, PTGIS, SSTR3, PKMYT1, KIAA0753, PSMC1, RMI2, BCL7A, NOG, MSL3, NHS, KCNJ14, LYPD5, PRR14L, HTR2C, LIPC, SHBG, MPP2, MAP3K9, MSL1, P2RX6, C12orf43, FAM117A, USP22, CFAP119, PALM, PHLDB3, SLC7A4, LRRC37A, SARM1, CYP2A6, GCAT, SLC25A42, RSPH14, DLG4, SLC24A3, PRR19, KRABD4, PRPSAP1, SUGT1, TCEA2, GGN, ZNF585A, NAPB, ZNF154, TPM1, MLST8, DKC1, CCT8, PRSS8, ARK2C, TMX4, MYZAP, ZNF668, SHISAL1, CSNK1D, OPRL1, TMLHE, PVR, CDKN2D, ARSF, RPAP1, BICDL2, ACE, NLK, CBFA2T3, CAMKK2, NOB1, SLC37A1, ADAM21, TOP1, PDXK, CSNK2A1, LDAF1, FBXO22, SPATA2L, APOOL, SP6, ZKSCAN2, TUBA8, FTSJ1, GOT2, RTL8B, ZFP3, TTPAL, DLEU7, EPS15L1, FAHD1, ZXDB, ARMH4, RIOX1, ZNF584, DHDH, ZSCAN2, MYPOP, PFKM, CA4, SNRPN, NUMBL, CSNK2A2, PLCB1, C15orf61, ACOT8, EGLN2, VPREB3, DAAM1, GNAL, DYM, SLC5A3, RAB22A, ANKRD29, UCHL3, TMEM191C, NLRC3, TOX2, ENDOV, EFNB3, RTN2, ATP2A3, DDX3Y, ZNF793, TIMP2
Column: elife-70779-fig8-data2.xlsx-Raw_enrichment_results-Unnamed_1302
Caption: of the adjusted p-value of each term. See also Figure 8—source data 1 and **Figure 8—source data 2**  Enrichment results of the genes in the consensus module (colored ‘turquoise’)

Genes (168): TMEM191B, FOXK2, SLX4, OPRL1, UQCC1, DKC1, ADSL, UBE2O, LMO7, MAP2K5, FBXL19, TXNDC11, CHMP1B, PRSS8, CATSPERG, DGKE, DNMT3B, HAPSTR1, CNMD, ALDH1A2, ITGA3, UBE2L3, RTL8C, TRAPPC2, KCNJ12, CREB3L3, DOP1B, CALM1, PLCB1, SLC37A1, UBE2G1, PYDC1, NUP88, SLC35E1, GABRB3, SGSM1, TTC39C, SPRY3, ADGRL1, B4GALT5, NPTXR, AARS1, B9D2, SCRT2, TMEM97, NOVA2, NPTX1, CDK5R1, ST8SIA5, MAPK1, RCVRN, CCDC177, ANKEF1, MISP, MAP3K9, ELFN2, CASK, RAPGEFL1, PTPRT, CAMKK2, LOC102724200, KISS1R, MED6, PKNOX1, PGP, FBXO33, B3GNT4, ZNF324B, RAI2, RORA, CA12, ZNF540, TMEM191C, CACNG2, GNAZ, LRRC37A2, DHRS13, DEPDC5, LOC102724594, ASB8, TBC1D25, TMEM74B, CHRNA7, ZNF592, ACOT4, SLC16A8, GRIK5, RYR1, TUBB4A, TRMT61A, APMAP, BRSK1, OPA3, GRIK1, LHB, ZNF213, CTXN2, CRYM, GINS3, EPB41L1, KATNB1, USP25, EDN3, CDH8, TMEM145, SPAG4, SIPA1L1, ZNF875, DCT, MYO5B, ZNF778, ZNF711, VPS39, EFNB3, CHD3, SNN, UTY, HS3ST4, HCCS, GALC, B4GALT6, ZNF587B, TOMM40, KCNH6, VPS53, PARD6A, DACT1, ATCAY, CANT1, PEG3, MARS1, RTL6, FLOT2, LASP1, CYTH2, LOC122526780, TEX29, NAA20, SLC9A7, RNF34, IL13RA2, RNASEH2B, ZBTB7A, MED31, TMEM266, YBX2, GATD3, TTPAL, ARHGEF9, CARM1, XRCC1, MEIOB, CBX4, JKAMP, CTSA, PKIG, FANCA, APPBP2, LSM12, GALR3, BORCS8, NFE2L1, CLDN6, TMOD2, SLC7A4, BRCC3, ZNF222, CYP2A6
Column: elife-70779-fig8-data2.xlsx-Raw_enrichment_results-Unnamed_1303
Caption: of the adjusted p-value of each term. See also Figure 8—source data 1 and **Figure 8—source data 2**  Enrichment results of the genes in the consensus module (colored ‘turquoise’)

Genes (166): TTC7B, LAMP5, GAS7, HDHD2, MYCBP2, BCAS4, GEMIN4, RBM12, PIM2, ZNF106, VMA12, AKAP1, CBX6, HERC1, ZNF263, TRAP1, PRSS36, MED26, NAP1L3, CCDC184, RPTOR, TMLHE, UBE2Z, TBC1D16, SYNGR3, ZNF223, RBFOX3, KLHL13, KCNK15, YPEL1, LSM14B, SKOR1, ZNF335, VPS33A, SLC8A3, SEZ6, TIAM1, SMIM10L2B, MPPE1, KRABD4, CABYR, CLPTM1, ST3GAL2, RGS6, QPCTL, RPAIN, ENTPD6, YWHAH, UBE2L3, PPP5C, TNFSF9, ANKRD24, MSL3, CDK16, INSM1, SLC1A6, CYP2A7, AMER1, GRK3, ZNF843, LIN7B, AIRE, TTC9, SNPH, STX1B, AP1S2, ARL17A, SPIRE2, GRIN2A, PDZD9, PKNOX1, ATP1A3, KCTD17, SOX1, RAB40B, ZC3H7A, TLK2, KDM2B, PHLDB3, CYGB, BAG5, RTN1, DGCR6, PDK2, NUP50, ANKRD54, ALOXE3, SLC25A17, BCR, LMTK3, RNPS1, MED31, SIPA1L1, SPAG4, TXNDC11, ZNF628, WIPF2, CCDC47, GABRA5, ZNF569, NEURL4, ZNF574, PDXP, ASXL3, KCNAB3, TMEM191C, HAPLN4, RNF34, SCML2, ASIC2, ZNF304, DHRS13, CHAF1B, TLN2, BEAN1, NTRK3, IRGQ, RYR1, KIF5A, GFOD2, ZNF280B, APP, MBD1, RORA, PNMA1, ZNF324, U2AF1, BAIAP2L2, DAAM1, SSTR3, CPNE7, SPATA7, INTS6, LRFN5, DUT, MMP15, ISM1, ZNF814, PCDH8, SPNS2, GSG1L, NMRK2, SNAP25, FAM110A, SCG5, NDRG4, WDR4, DLGAP4, PEAK1, G6PC3, LOC102724594, LASP1NB, ZFY, YIPF2, POLR2E, DZIP1, LEO1, NOS2, SRSF6, C17orf100, ZNF213, PKIG, RBM11, HNRNPL, GSS, PLPPR3
Column: elife-70779-fig8-data2.xlsx-Raw_enrichment_results-Unnamed_1304
Caption: of the adjusted p-value of each term. See also Figure 8—source data 1 and **Figure 8—source data 2**  Enrichment results of the genes in the consensus module (colored ‘turquoise’)

Genes (167): ZNF575, TPM1, LINGO1, SPATA2L, GABRG3, KDM2B, FANCM, RBM11, DCAF4, RSPH14, TMEM132E, TTC8, ZNF749, RIMS4, HS6ST3, CBX8, GOT2, MCOLN1, GSPT1, DENR, GRIK5, EEF2, OR1F1, PLXDC1, ASGR1, SIRAL2, SLC16A8, ADAMTS5, JKAMP, AKAP8, TSPOAP1, MAPK6, FRMPD4, ALOX12B, NTHL1, TM6SF2, CSNK1G1, TBCD, SBK1, ZNF668, USP11, ZBTB45, ADNP, F7, ATP7B, NXPH3, IL34, TIMM22, C19orf73, RGS6, TMEM184B, CAPN12, LYLDT1, ALOX15, TMEM38A, U2AF1, CFAP20, USP9Y, NSF, PPP1R13B, JMJD6, UBE2L3, SAMD14, EPN1, SULT2B1, DMWD, PIP4K2C, ATF7IP2, CDC6, RSPO4, SCO1, ISM1, THAP11, RHOF, TIMM29, HES7, PNMA8C, NRIP1, NAPB, PITPNM3, AR, MMP24, CBARP, NLK, SCEL, GIT1, SEZ6L, SRC, GRIPAP1, PAK5, TIGD7, KCNK15, ADCY9, SUMO3, FBXO27, AZU1, TCF25, RPS6KA5, TRIM72, HDAC5, MYO5B, CDKL5, CBX7, B9D2, NOL4, PCDH20, TASP1, PYGB, PHF20, SIPA1L3, SLC2A11, EEF2K, SYAP1, TNK1, ZNF280B, MAP3K9, SEZ6, NKRF, FMN1, DCC, ZNF235, SGSH, SMIM10L2A, PKNOX1, CYB561, RFPL2, L3MBTL1, FKBP1A, ZSCAN1, DGCR2, L3MBTL2, DTWD1, ZNF233, ELFN2, TLN2, CMTM1, CORO2B, DEDD2, NKPD1, GCAT, SLC9A7, TMPRSS6, RRP1B, SLC5A2, ZC3H7A, ZNF521, SHD, BAIAP2, HUNK, ZNF410, SIX4, AFG3L2, FAM133A, SARM1, SLC12A5, MED6, SS18L1, ZNF570, DLGAP4, ABCA3, DET1, SIM2, YPEL1, GH1, C17orf100, SPRY3, LRRC57
Column: elife-70779-fig8-data2.xlsx-Raw_enrichment_results-Unnamed_1305
Caption: of the adjusted p-value of each term. See also Figure 8—source data 1 and **Figure 8—source data 2**  Enrichment results of the genes in the consensus module (colored ‘turquoise’)

Genes (164): HROB, PYDC1, SYNDIG1, OBI1, FANCA, ACE, NDUFAF5, CHRM5, EDC4, PKD1, CA12, BLCAP, RANGAP1, TOX2, BCL2L10, IRGQ, NRIP1, ZNF526, MAPRE2, SYN3, HRH3, HNRNPL, CERK, CDH8, ADPRM, ZNF549, GLTPD2, MESP1, CLTCL1, SHISA9, ALOXE3, UPF3B, VAC14, WDR45, CMTM4, RHOF, NLGN2, PIF1, ARHGEF25, SIN3B, FGF13, ZNF41, TVP23A, ADARB1, KANSL2, SLC27A2, RTN1, NANP, MC1R, TBC1D16, PRPS2, ZNF329, UTY, CAMSAP3, PDXP, MAPK1, DCAF4, ASPHD2, TTC9, RGS6, BCL7A, DLG4, BAIAP2L2, TMEM97, MPND, ZNF174, ZCCHC3, TPM1, MDGA2, NDRG3, REPS2, IDH3A, OXGR1, CORO6, EPB41L1, KCNS1, UPB1, CDH22, CCNF, SULT1A2, TDP1, ZNF263, FSD1, ADPRHL1, DPF1, POLR3E, HAUS2, GPR68, ZBTB7A, APBA2, VAMP2, PNMA8A, ZNF540, DBP, PPP1R9B, U2AF1, KLHL1, DDX3Y, GALR3, MED16, LRFN1, ZNF830, WNT3, CSNK2A2, ZNF574, PPM1E, TMEM74B, PRSS8, TDRD9, NALF2, WIZ, SPOP, GNAZ, KIAA0753, ZSCAN5B, MYPOP, ALG11, HLCS, FAM161B, RSPH14, SYNGR1, ZNF233, GIT1, PDXK, CORO7, ABR, KCNG1, HEMK2, MARK4, KRT222, SIRPB1, MIS18A, CLUL1, PDHA1, MACROD2, SLC38A6, CSTF2, SEH1L, RIMS4, USP25, YPEL1, ZNF473, PVALEF, CDK16, KCTD1, MFSD11, UQCC1, ANKEF1, CACNB1, KCNJ4, SCN4A, ZNF285, ZFYVE1, RSL1D1, RUSF1, ATP1A3, ASGR1, EFNA2, SLC26A11, WDR7, MBD1, YJEFN3, CCDC62, SMARCA4
Column: elife-70779-fig8-data2.xlsx-Raw_enrichment_results-Unnamed_1306
Caption: of the adjusted p-value of each term. See also Figure 8—source data 1 and **Figure 8—source data 2**  Enrichment results of the genes in the consensus module (colored ‘turquoise’)

Genes (167): CA12, STAC2, PRSS36, MAP3K9, TRMT2B, YWHAB, ENTPD6, DCUN1D2, NHS, RINL, LIG3, CRK, BCL7A, TEDC2, ELK1, DEDD2, PNMA8B, TIMM50, MTFMT, NRSN2, ZNF416, NCAM2, MAGIX, LPIN2, NDFIP2, SKA1, GSPT1, MPND, JOSD1, DCAF4, DNAJA3, SH3KBP1, GRIK5, TOM1, CREB3L3, CDC50B, GABPB1, ZNF235, REXO1, ERCC2, GLCE, ZNF229, CDH2, MRTFB, KRT23, CA11, PFAS, FITM2, HERC1, ST8SIA3, DACH1, NDRG3, PHF20, NOVA2, LDOC1, SPIRE2, SIPA1L3, TMEM62, ANKRD54, KRABD5, DNAJA4, AP1M1, DNAAF2, BCR, MGAT3, ZFYVE1, TIGD7, XYLT2, TEF, RPRML, DRICH1, RNF113A, BEAN1, MAP2K4, RIOX1, HES7, GID8, CLEC16A, ZNF544, PPM1F, OCEL1, USP25, IFT38, URB1, ABCB9, PCSK2, VMA12, FSCN2, GCAT, MN1, CDR2, CHODL, ITGA3, CILP2, DLG4, SLC12A6, SGSH, SGSM1, SIX4, SIRPA, RAP2A, TMSB4Y, CALM1, ASB16, MINK1, RYR1, DSN1, AIRE, UTY, LOC122526780, CLEC4G, B3GNT4, RNMT, GSK3A, SYAP1, PCBP3, MCTS2, CA7, TAFA5, SLC6A4, MACROD2, R3HDM4, SYS1, ZNF843, GINS3, SEPTIN5, DDX28, ZNF653, DLG3, CALB2, RAB26, COQ6, SLC35G6, TRIM37, CCDC88C, UNC119, ZSCAN5A, CKAP2, DYRK1A, SULT1A1, GNB5, CACNB3, ATP9A, ZNF285, TP53RK, KCNC3, MESP2, USP11, ASPG, GRIK1, ENTREP2, TK1, INO80C, ENDOV, SNAP25, MAPK1, RRP1B, TMEM184B, TUBB3, DDX3Y, SNPH, RGS9, NEURL4, KCNH6, NNAT, GATD3, UBXN6
Column: elife-70779-fig8-data2.xlsx-Raw_enrichment_results-Unnamed_1307
Caption: of the adjusted p-value of each term. See also Figure 8—source data 1 and **Figure 8—source data 2**  Enrichment results of the genes in the consensus module (colored ‘turquoise’)

Genes (167): VSTM2L, EPS15L1, PIGS, CHODL, EPB41L1, KLF16, NEDD4L, PDK2, PHLPP2, NLE1, TMEM35A, HERC1, RHOXF1, B4GALNT1, EPN3, PGS1, PIGT, EEF1A2, ANKRD54, ZMYM3, SLITRK1, IPO5, ARHGAP44, CSNK1G1, GARIN5A, AIRE, SULF2, FBXO27, DNAL4, SARM1, TRIB3, SLC2A11, MTHFD1, ISM1, SUGT1, NF1, POLR2A, APP, VPREB3, TMEM179, CASKIN1, DMXL2, GSK3A, MGRN1, DPF1, ARVCF, GRK3, XBP1, PCSK2, ALG12, SLC38A6, CFAP410, B3GNT4, SELENOV, TPX2, ATXN7L3, PPM1F, ZNF630, KCNJ4, ABHD8, CMTM1, ZNF582, SLITRK4, C17orf107, KISS1R, DESI1, NPEPPS, MIEF1, RASD2, ZIK1, NSMCE3, VPS33A, ARHGDIA, TNK1, ZNF229, SLC26A11, MED31, OR2C1, SRC, ZNF93, TMSB4Y, ZNF574, NPTX1, PYDC1, RPS6KA3, CACNG5, POLR1G, MYO5A, TTPAL, ZNF280B, PDCD7, FBXL20, SEMA6B, LHB, RBBP7, CALM3, KLHL34, ESCO1, SHISA9, KRT17, NCAM2, TCP10L, RIOX1, ANKRD24, TTC7B, PAFAH1B3, CCDC47, SLC16A8, KLHDC2, TCF25, RMI2, ESRP2, PPP5C, ZFYVE1, RUSF1, CCNDBP1, PARN, RANGRF, DLGAP1, TRIP11, PNMA1, PVR, TBC1D24, YBX2, CRABP1, PRDM15, NLRC3, COL6A1, ERVK3-1, ZNF41, UBXN6, TMC2, CYP24A1, DBNDD1, SIPA1L1, VAMP2, SULT1A4, BFSP1, SLC43A2, SYP, PDXK, KIF23, ZNF180, DCC, LPCAT4, SLC39A6, HS3ST2, B4GALT6, PYGB, TOMM34, PCNT, GAS6, TIAM1, GALR3, PRR36, NDRG4, RND1, RRAD, MZT1, LIN52, GDPGP1, ECSIT, PITPNM2, HNRNPL, ZNF267, GDPD1, DSN1
Column: elife-70779-fig8-data2.xlsx-Raw_enrichment_results-Unnamed_1308
Caption: of the adjusted p-value of each term. See also Figure 8—source data 1 and **Figure 8—source data 2**  Enrichment results of the genes in the consensus module (colored ‘turquoise’)

Genes (165): GJD2, ARPP19, SNN, CAMTA2, USP31, MRTFB, ZNF530, STMN3, LYSMD2, CACNA1I, KLF5, DOC2B, TTI1, CHRNA5, STK24, YPEL2, LRRC49, SYNDIG1L, CACNG4, GGNBP2, SYN1, CSNK2A1, PANX2, ZNF821, ANKRD54, TANGO2, CNKSR2, TGFBR3L, MOCOS, ZNF584, KRABD5, CABIN1, WDR7, TOMM40, MAFG, FKBP11, KCNB1, EID2B, ACOT4, PTCHD1, CSNK1G2, NEURL4, LRRC37B, HUNK, SUMO3, SLX4, VPS33A, PNMA8A, ZNF174, LGMN, SREBF2, CACNA1G, GOLGA8H, SRC, TIMP2, SAMD14, GOT2, CDC50B, PLA2G15, SHD, SERINC3, NDEL1, DENR, ZNF410, ATP6V0C, RUNDC3A, GNAZ, FXR2, CES3, SLC37A1, TIMM8A, CSNK1G1, SLITRK5, RGS6, HAP1, ALDOC, NHSL2, CEP170B, NNAT, EIF3L, SLC2A11, ELAC2, SEC23B, CILP, FOSB, NPIPB12, ASPDH, GRIA3, KCNE2, REPS2, ASPHD2, NANP, ZBTB25, RBFOX2, KPNB1, NPTXR, RMC1, MED26, CFAP410, PPP1R3F, BAIAP2, VCPKMT, XKR7, DLGAP4, AFF2, ZNF441, DDA1, MACROD2, KAT14, SEMA6B, FTSJ1, LRFN1, GLYR1, RPS6KA5, ZNF180, UNC119, EPB41L3, IL17RA, NOP56, SENP3, LIN7B, ZNF843, PRR19, BAIAP2L2, PIF1, ZNF667, GRP, GAREM1, POLR2E, PCNT, TP53TG3D, PFAS, SPINT2, KCNS1, APP, ZNF682, ENDOV, MLST8, AGAP2, ADAMTS5, RIOX1, CIC, KREMEN1, DOK5, LRRC37A3, CNMD, ZNF774, MC1R, GATD3, RSPH14, ACOT8, RILP, RINL, TIPE1, MTRFR, PGAP3, DACT3, NCAM2, NPIPA2, C17orf100, CMTM4, NLGN2, DEDD2, CHAMP1, ZSCAN29
Column: elife-70779-fig8-data2.xlsx-Raw_enrichment_results-Unnamed_1309
Caption: of the adjusted p-value of each term. See also Figure 8—source data 1 and **Figure 8—source data 2**  Enrichment results of the genes in the consensus module (colored ‘turquoise’)

Genes (164): GTPBP3, TUBB3, FAM171A2, PCDH8, PSMD7, FAM222B, ZFP28, TNFRSF11A, TRAP1, OPA3, VPS35, MYH10, OTUD7A, EARS2, RUSF1, CABIN1, GLA, TXNDC11, CHGA, RHOT1, CACNG1, FOXRED2, SLC16A8, CBX6, ADAMTS5, SAMD10, LRRC4B, UNC45A, FHOD3, APP, TNFRSF13C, CBX7, MYZAP, SUMO3, AIRE, FXR2, LTBP2, TPX2, CD99L2, SNAPC2, RWDD2B, CBARP, ATL1, SLC9A5, DCAF4, PVR, CDH8, FSD1, DENR, ANKRD29, ZNF132, PTPRA, ZNF134, DYRK1B, PPP1R9B, CHAF1B, ELK1, WDR4, SYS1, SLC24A3, KIF3B, FAM161B, NPTX1, TIMM50, XIAP, TIPE1, AKAP5, NAGPA, TMOD2, SLX9, USP27X, ADORA2A, TUBGCP4, POLR3F, THAP10, ZFP3, ZNF597, PTGIS, PARP2, SHBG, BCR, BTBD2, ARF3, TM9SF2, CANT1, NDRG3, RANGRF, ST8SIA3, MARCHF9, TMEM184B, PDPK1, ZSWIM3, STRN4, NOTUM, ABCB9, MN1, AP1B1, CHRNA3, NOMO1, UCHL3, MTCL1, COX10, MTHFD1, PKIG, YBX2, C19orf73, GPR68, SLC35G6, SLC7A6, KLHL10, PIF1, AHNAK2, MAZ, ZNF267, RGS9, DCT, VSTM2L, MEGF8, PNMA8B, PGP, CA7, ASXL3, PSMD3, PNMA1, DHX40, CDIN1, PPP1R37, SBF1, RTL5, GNRH2, PCSK2, PAFAH1B3, TMEM38A, NNAT, PORCN, NHS, ACOT9, ZNF526, DHRS11, FAM110A, TMEM121B, TINCR, GNAZ, URB1, ADSL, NLGN2, CCDC188, ACOT4, HACD3, ZNF66, CATSPERG, RPH3AL, MTFMT, TBKBP1, SBNO1, CA10, PVALEF, IL17RA, CBLN4, KLHL34, ZNF69, SACK1D, RPA1, CLPTM1
Column: elife-70779-fig8-data2.xlsx-Raw_enrichment_results-Unnamed_1310
Caption: of the adjusted p-value of each term. See also Figure 8—source data 1 and **Figure 8—source data 2**  Enrichment results of the genes in the consensus module (colored ‘turquoise’)

Genes (161): CBX7, POLR2A, CYP27B1, CNFN, ZNF324B, TMEM121B, SIM2, DHPS, TOMM40, SLC35G6, ADAMTS5, RSPO4, MRPL10, SPTB, ACYP1, NEURL4, DPH1, FLOT2, RPTOR, MEIOC, HS3ST3B1, LMO7, SENP8, TMEM184B, MOAP1, DDX55, DEF8, PDK3, SHBG, IFT38, PIP4P1, RAE1, NOL4, MTFMT, UPB1, ADARB1, GEMIN7, ARHGDIA, EID2B, NUDT10, PITPNM2, BFSP1, OPRL1, UBOX5, TP53TG3D, PRRT2, CACNG5, QPCTL, TOM1L1, RTN4R, TP53RK, RCVRN, ACACA, PDXDC1, AVP, SYT3, MGAT3, CLTC, PDCD7, ZBTB25, ZC3H7A, VAPA, GLG1, SAFB, SLX9, ZNF154, TIAM1, RNPS1, AP3D1, CMTM1, CFAP410, MAPK8IP2, DOK6, EFNA2, VPS53, CHRNA7, PSMD12, ORC6, PTPRT, TTI1, EFNB3, MAP1A, OLFM4, ABCB9, ALG1, RAPGEFL1, RIT2, CALM3, SYNJ1, XYLT2, SMPD3, EBP, RCCD1, CACNG2, NIN, MAP2K1, SLC25A17, PRR19, ALDH1A2, RAI2, NEDD4L, MAPK6, CCDC88C, ZFYVE1, ADORA2A, MBTPS2, UBFD1, MPND, KCNK15, VPREB3, NUP88, ADCY9, ZNF430, DSN1, LRRC36, DNMT3B, JAG2, PKNOX1, WFDC2, ACLY, PCCA, XKR7, SPRED3, CITED1, PPFIA3, B4GALT5, NDEL1, FKRP, ZNF410, MAP1S, OCEL1, PITPNB, TUBA8, GSK3A, DZIP1, WNT10B, HEMK2, TENM1, RASGRF1, ZNF470, RHBDL3, VSTM2L, ZG16B, TTC39C, COQ6, CTXN1, NAA20, PNMA3, KCNJ4, RAC3, NEFH, PTPRS, PSMC4, SEPTIN3, MEIS2, CBX8, NKPD1, KRABD5, PNMA1, RRAD, SLC24A3
Column: elife-70779-fig8-data2.xlsx-Raw_enrichment_results-Unnamed_1311
Caption: of the adjusted p-value of each term. See also Figure 8—source data 1 and **Figure 8—source data 2**  Enrichment results of the genes in the consensus module (colored ‘turquoise’)

Genes (162): SCARF2, SLC17A7, GAS7, CMTM4, NKPD1, ABCA3, GEMIN4, HLCS, MAFG, LIN52, CDIPT, ZNF714, HACD3, DCTN5, LANCL3, SPRED1, RIMS4, FAM161B, DMWD, NPAS1, GRIK1, TMEM74B, ELAVL1, ZNF780A, JSRP1, MYCBP2, CIC, FASTKD5, PCBP3, NAA20, TTC19, PARP6, METTL1, SHANK3, RBFOX1, CBX4, GPX2, ACOT9, ADARB1, DYRK1B, ZNF385C, SGSM2, BLOC1S3, KCNJ4, CABYR, ESRRB, SCML2, RIOX1, KREMEN1, PDCD7, ZNF410, MEGF8, DACT3, VPS35, SUMO3, PNMA6A, HSD11B1L, KCNAB3, SCG5, MIEF1, LOC102724200, ZWILCH, SYNGR1, CORO7, CD226, ZNF335, DBF4B, SMIM17, FBXW9, NUDT11, ZNF324, BCAS4, HDIP1, SULF2, KIF3B, NUDT14, ZNF267, TADA2A, PTRH2, C17orf75, TMEM191B, NPTXR, CACNG4, L3MBTL2, RYR1, SRSF6, TTI1, POLR2A, DHRS13, NALCN, BLCAP, PRC1, WIPF2, SP6, KPNA2, ZNF671, RPAIN, TBC1D25, POLR3F, UBXN6, HEMK2, TUBA8, BMERB1, MTRFR, RSL1D1, DUS1L, GNB5, CLPTM1, FLYWCH1, PCDH20, COX11, NLRC3, SLC16A2, TNK1, CCDC92, CACNA1G, PWWP3A, THOC5, BABAM1, ZNRF1, BAIAP2, DDN, AKAP5, MAPRE2, LZTS3, JOSD1, SMARCA1, TCF20, CFAP61, EFNB3, MYH10, SETBP1, PPP1R16B, RORA, ZNF219, HSD11B2, PVALB, HS6ST3, CKMT1B, HUNK, UPB1, PSMC4, UBR7, SGSM1, TMSB15A, CES4A, RRN3, TINCR, SHANK1, MAP1LC3A, U2AF1, MC4R, ABHD12B, INSL3, TMED3, XRCC1, RAB22A, ZFP90, IFNAR1, NAPG, LGMN, FXR2
Column: elife-70779-fig8-data2.xlsx-Raw_enrichment_results-Unnamed_1312
Caption: of the adjusted p-value of each term. See also Figure 8—source data 1 and **Figure 8—source data 2**  Enrichment results of the genes in the consensus module (colored ‘turquoise’)

Genes (165): MGAT3, CELF6, SLC9A5, SENP3, PSMD11, URB1, KLHL22, KCNH4, TIPE1, LZTS3, DNAJC28, KCNAB3, GRK3, SLC12A5, TMEM191B, CDH3, CHP2, MYO5A, ABCC1, LOC102724594, SAFB, NPIPA5, CDK5R1, ATP2B3, SGSM1, DDA1, CBLN2, DBNDD1, SLC35A2, KLHL1, ACR, DGCR6, VPS35, L3MBTL1, MYADML2, ZFP1, TRIM9, IRF2BPL, MAP3K10, FASN, PDK3, LINGO3, OXGR1, STRC, SBNO1, RHEBL1, CACNA1I, VAPB, CHGA, AAGAB, NPTXR, SLX4, SACK1D, MEGF8, HACD3, COQ6, FMN1, RRP1B, CCNF, ALOX12B, MINAR1, WDR13, MAST3, GLOD4, XK, ZNF493, RBBP9, PNPO, MARK4, RAB15, IRGQ, SCEL, EFNB3, TPM1, SYS1, FAM161B, MAP2K1, KPNA2, SEZ6, FAM156A, CCT8, TSLIG3B, SCO1, ZBTB45, DNAJA3, GSPT1, TAF4B, COL6A1, RASL10A, SV2B, OCRL, SLX9, INSM1, TIAM1, JOSD1, FGF14, ZNF546, CENPV, ARMCX5, SGSH, LTBP2, PCBP3, KLK10, SLC32A1, LONP1, NNAT, DNMT3B, CBX6, KCTD17, ADAMTS10, PNMA1, MYPOP, APC2, DDRGK1, UNC79, ARK2N, RRAD, NIPSNAP1, NETO2, PITPNM3, CDC6, PSMC4, INO80C, CDKL5, SEZ6L2, METTL22, ADNP, KCNJ6, PVALEF, CNFN, RCVRN, CFAP61, SCAF1, ATP23, KREMEN2, KCNB1, DUSP14, ZNF835, ORC6, RANGAP1, BTBD6, BBC3, SPTB, CA4, MNT, ADAM11, ATP6V0D1, ARSG, SUPT16H, SLC35G6, PACSIN2, BLOC1S3, HNRNPL, TNFRSF11A, C20orf202, HLF, CA10, STRN4, TNPO2, ZNF587B, GEMIN7, GGT7, GNAL, RLIM, GIT1
Column: elife-70779-fig8-data2.xlsx-Raw_enrichment_results-Unnamed_1313
Caption: of the adjusted p-value of each term. See also Figure 8—source data 1 and **Figure 8—source data 2**  Enrichment results of the genes in the consensus module (colored ‘turquoise’)

Genes (165): HDIP1, DDX55, URB1, DACH1, PNCK, PGBD4, ASB2, CARMIL2, ZNF287, ZWILCH, TEDC2, NFE2L1, ST8SIA2, PHLDB3, FBXO27, TAB3, NECAB3, PPP1R37, ZNF410, DGCR6, FKBP1A, ZNF780A, MAP2K1, EXOC3L2, DGCR2, ARIH1, ALOX12B, FSCN2, VSTM2L, ADPRM, SSTR2, TOM1L1, TIAM1, SHISA9, AREL1, PIM2, ARNT2, RBM11, CDH22, GRK3, DNAL4, ADARB1, ADSL, LIN52, ERCC2, LRRC36, RTBDN, ZCCHC3, SEZ6L, CDIP1, DNAAF9, GAS7, PCP4, GART, GPHN, ZNF208, SYNJ1, PRMT1, SLC26A11, WNK3, TBC1D3L, ADAT1, GPRASP3, TMEM186, FHOD3, NOMO3, ARK2C, HSD11B1L, KRT222, ASPHD2, GNG2, PCSK1N, RAB2B, SENP3, CKMT1A, HPS4, CRIP2, PIK3R2, ATP6V0A1, GTPBP3, ZNF559-ZNF177, ZC3H7B, NAPB, GNAS, NOTUM, AP1B1, FXR2, CDH7, NF2, NEXMIF, GDAP1L1, CBX6, RAP2A, NOVA2, RASGRP1, RAP1GAP2, KCTD1, CA12, TMPRSS9, KIAA0753, RS1, TRAP1, APPBP2, MRM3, ZNF575, CORO6, ZNF814, PLCXD1, SLC24A3, PKMYT1, ARSG, EFTUD2, MOAP1, GSS, TOP1, TUBA1B, GIT1, CSNK1D, DDRGK1, CCNP, COQ6, SCARB1, ITFG1, ORC6, OBI1, FTCD, MMD, GPX2, C15orf61, TTLL1, ASIC2, LYPD5, PTGIS, MEIS3, ARPP19, KCTD13, MIEF1, PLK5, NETO1, CIPC, ZNF546, DYNLT3, ACTR5, PDXK, COL6A1, CBX7, TMPRSS6, FKRP, PEG3, KCNG1, CHD3, TINCR, TANGO6, P2RX6, PRKCB, ARHGAP36, CDK5R1, DOC2B, SLC16A7, IGLON5, MLLT1, PIGT, TEX30, ALOXE3, CHMP1B
Column: elife-70779-fig8-data2.xlsx-Raw_enrichment_results-Unnamed_1314
Caption: of the adjusted p-value of each term. See also Figure 8—source data 1 and **Figure 8—source data 2**  Enrichment results of the genes in the consensus module (colored ‘turquoise’)

Genes (165): TAFA2, HDIP1, DNAAF9, DOC2A, TTLL12, CCDC92, LIN52, LOC122526780, NMT1, TMEM132E, DIRAS1, HES7, IPO5, ATP6V0D1, BEX1, TIMM22, COX11, SULF2, BCAS3, MN1, TOX4, MMP24, ZNF91, FAM161B, WFDC2, ARHGDIA, PPP5C, TEF, CEMIP, CLTCL1, ZNF407, MAP2K4, NOG, PLD3, CDYL2, LONP1, TXNDC16, ENDOV, PDYN, B4GALT6, ESRRB, NETO2, MRTFB, MPPE1, DGCR2, ZNF780B, LIAT1, POLR1G, CACNG3, AIRE, ZWILCH, SLC7A4, CELF4, GPR176, PTPRT, CORO6, ST8SIA5, COG1, XRCC1, KLF16, PRPH, MGRN1, PARD6A, TEDC1, PHKB, PMM2, NPTXR, MAP1LC3A, BBS4, CABP7, NKPD1, ZNF575, NRIP1, WDR76, CPT1C, HSD11B2, TMX3, KRT23, TIMM50, PPP1R16B, SLC12A6, OTUD5, ZDHHC22, FAM174B, UNC13C, ZSCAN18, KPTN, PCBP3, MAST1, NDFIP2, KCNAB3, SCO1, SLC6A4, UBE2Z, NRSN2, TTI1, DNAJC28, MAP2K5, PRDM15, ZNF562, NAA20, CACNA1I, SHBG, CLDN6, SOCS7, ASMTL, ATRN, EDN3, NEFH, ATP9A, SLC35A2, BRI3BP, ASIC2, RAB15, RAC3, SYNDIG1, IFNAR1, SAFB, CHTF8, OTUB2, HPS4, CCDC144A, FXR2, RAB3A, XK, MZT1, ASPHD2, SLC25A17, SYNDIG1L, SSTR3, TSPAN7, MAP1S, NPAS1, ZNF222, AAGAB, PDHA1, ZNF304, ADCY9, PDZD4, SLC25A41, TTPAL, TTC9B, B4GALT5, SSTR2, CBX7, UBR7, EIF2S1, MAGEH1, FOXK2, VSIG10L, MARK4, COASY, P2RX5, STK26, HUNK, PCNT, SEZ6L, APMAP, ALOXE3, TBC1D24, EFNB2, SLC5A3, HERC1, SYNGR1, ZDHHC15
Column: elife-70779-fig8-data2.xlsx-Raw_enrichment_results-Unnamed_1315
Caption: of the adjusted p-value of each term. See also Figure 8—source data 1 and **Figure 8—source data 2**  Enrichment results of the genes in the consensus module (colored ‘turquoise’)

Genes (162): GAREM1, DUS1L, SPATS2, NUMBL, METTL2A, IRF2BPL, PTPRA, LCTL, ELFN2, SORD, AACS, RETREG3, SYNDIG1L, TLCD3B, AFG3L2, ZNF329, MIS18A, ATP6V0D1, KCNB1, SPATA2, SYNGR1, HCN4, SERINC3, SULT4A1, CSNK1G1, ACBD4, MLLT1, CSNK1G2, TRIB3, SIM2, GLYR1, HDHD2, TMEM191C, BBC3, MAGEE2, TMEM63C, RIT2, NAPA, ATP6V0C, TCEAL1, RAB37, HSD11B1L, NPTX1, CORO7, HAS1, SRSF6, TMEM132E, ARHGAP44, PARN, SACK1D, EFCAB5, GPHN, STK24, GFOD2, LSM14B, GPC3, ASPHD2, VAMP2, TFF3, EIF2AK4, ZFP64, ENTPD6, ASMT, NETO2, SPATC1L, DDX24, ZNF223, UQCC1, ALOX12B, ZNF749, KRT17, PIM2, ADSL, NPIPA7, PTGR3, HPS4, GART, ADPRM, UTP4, NALF1, PNMA8C, LTBP2, SHFL, BICDL2, GGT7, ADISSP, SKOR1, ZNF830, RBM23, TLNRD1, MAFG, DGKE, PLD6, SH3KBP1, MN1, KRABD4, NIPA2, PPM1H, CRB3, ZNF780A, USP7, USP25, NXPH3, TRPM2, EPOP, SHBG, SELENOV, GPR137C, FOSB, MARK4, LONP2, DOK6, ZNF675, COG1, APMAP, ZKSCAN2, CLTCL1, USP51, NF1, ACOT8, KCNN4, VPS53, CTCF, AP2A1, NF2, KCND1, HLF, CENPN, ITFG1, POLR1G, KLF5, CAMKK1, C15orf61, PLD3, ST13, SLITRK1, FARSA, DESI1, MED31, THOP1, INSL3, LRRC28, CCDC157, PDE4C, MYZAP, EFNB3, ABR, UNC79, XBP1, SLC32A1, RAB40B, IL17RA, CBX6, DNASE1L1, CFAP61, LPCAT4, MGAT3, ATRN, SYTL5, SEPTIN5, COQ6, TMEM229B
Column: elife-70779-fig8-data2.xlsx-Raw_enrichment_results-Unnamed_1316
Caption: of the adjusted p-value of each term. See also Figure 8—source data 1 and **Figure 8—source data 2**  Enrichment results of the genes in the consensus module (colored ‘turquoise’)

Paper: PMC9005191 (part 110 of 167)
